Source: Rummagene, which extracts columns of genes from supplementary tables. Genes are given as human symbols even where the study used another organism, and not in the table's order.

Genes (5): HMMR, PRAME, TMEM37, ABL1, WT1
Column: v1.xml-Table_1-Antigen

Paper: PMC3098525
